Gene lists read by software from the paper's tables and supplementary files (Rummagene). Names were converted to human gene symbols, whatever the organism studied; row order is not kept.

Genes (292): CDK1, AGRP, GNAQ, HELZ2, NPAS2, AHCY, AZIN1, SPSB4, PSMA4, UCP3, ERC2, NR1H3, SUMO3, ATR, FBXW7, TARDBP, MTNR1B, FBXL8, HSPA8, NONO, GSK3B, BTRC, GSTP1, NKX2-1, PPARG, TP53, AVP, ATOH7, SOX14, ADORA2A, CRTC3, ID3, ADA, SMARCD3, PROK1, SERPINE1, CSNK1E, ADRB1, NTRK1, AHR, DDX5, SLC6A4, NGFR, CHEK1, KCND2, NCOA4, NTRK3, SUV39H1, PER3, NCOA1, NPY2R, PRMT5, ZFR, CDK4, TAB2, HEBP1, FBXL12, SIAH2, QKI, ATG7, HS3ST2, PTEN, CRX, OPN4, CHRNB2, NMU, KLF10, KDM2A, H2BC15, CHD9, CBX3, RXRA, TGS1, THRAP3, SFPQ, NCOA2, PPP1CA, FBXL6, BTG1, PURA, SFTPC, ELOVL3, PPARGC1A, PDE6B, DYRK1A, ETV6, STBD1, NFIL3, NLGN1, HDAC1, CREM, OPN5, PROX1, NOCT, PRKDC, CUL1, JUND, ID4, CRTC2, UTS2R, ATF5, PAX4, RORC, SIX3, NCKAP1, NAMPT, KMT2A, MAPK10, CARM1, DDC, NRIP1, UBE3A, HDAC2, PSPC1, ADIPOQ, MAGED1, BHLHE40, IDI1, TBL1XR1, KLF9, GSTM3, TIMELESS, SUMO1, ZFHX3, PPP1R3C, USP2, ID2, PIGF, PRKCG, FBXW11, HOMER1, KCNMA1, UTS2, UGP2, ADCY1, BHLHE41, CARTPT, SF3A3, TBL1X, EP300, PPP2CB, MAPK8, PPP1CB, WDR5, NR2F6, MEF2D, CLDN4, GFRA1, RAI1, CST3, NPS, FAS, CPT1A, RORB, DRD4, GHRL, DBP, CAVIN3, SIK1, PTGDS, ATF2, SETX, MAGEL2, PER1, HCRTR1, UBC, NR3C1, SRRD, HDAC3, CRH, RORA, OPRL1, RBPMS, ARNT2, DRD1, SIRT1, SKP1, PPP1CC, GHRH, TOP1, EGR3, PML, GHRHR, EZH2, NR1D2, MTNR1A, CRTC1, FBXL22, CREBBP, HNRNPD, BMAL1, USP9X, MAPK9, F7, HLA-DMA, RPS27A, TPTEP2-CSNK1E, RELB, MYBBP1A, PASD1, CLOCK, CIPC, KCNH7, CLDN5, MED1, DNAJA1, CREB1, HNF1B, JUN, TOB1, MEF2C, GFPT1, USP7, NOS2, SREBF1, CHRM1, KLF15, CEBPB, TOP2A, MYF6, ATF4, PRKG2, HIF1A, CSF2, TPH2, LEP, METTL3, MTTP, VAPA, EGR1, AANAT, PROK2, G0S2, SIN3A, HTR7, ARNT, FBXL3, HNRNPU, UBA52, PROKR2, CSNK1D, MC3R, STAR, NMS, UBB, CIART, CCAR2, PPARA, CRY1, TH, NAGLU, OGT, NCOR1, SLC9A3, DHX9, DAZAP2, TUBB3, PRKAA1, FBXL17, NR1D1, CRY2, ROCK2, NCOA6, PER2, HERPUD1, LGR4, PRKAA2, SUV39H2, PHLPP1, OPN3, HNF4A, TYMS, RBM4, HCRTR2, RBM4B, MTOR, BTBD9, PIWIL2, EIF4G2, USP46, DRD2, IL6, MTA1, TNFRSF11A, DRD3, ADORA1, KDM5A, SRD5A1, TPH1, BMAL2, PRF1, GNA11
Column: 10238_2025_1993_MOESM1_ESM.xlsx-CRRGs-symbol

Genes (274): H4C9, CDC42EP2, ACLY, COL15A1, MAT1A, CCKAR, PHLDA1, BNIP3, IRS1, EP300, PPARA, CSTPP1, TOB1, RHEBL1, CRYAA, FAM120B, ACOT12, SALL1, KNL1, PSMB8, NFE2L3, DECR1, MDH2, USP2, PPP4R3B, RHEB, UBE2L3, KCNA2, INMT, FOXC2, ANGPTL4, GPR146, RGS16, MTOR, SLC13A2, POR, ADH1C, CRYAB, LY6E, ZFP64, COX5B, CRY1, MAST3, TNS2, AQP8, TXNDC8, MAST1, HSPA5, DHCR7, LPIN1, IRS4, SMOC1, DNASE1L2, NFE2L1, MCRIP2, GCLC, HERPUD1, SLC13A3, INSRR, CYP2J2, ST3GAL5, RAB5B, ARRDC2, SRXN1, IRF7, SUN2, CBS, DPP10, GYS2, PIK3C3, FOXA1, VPS8, SULT1C2, NFE2L2, FMO3, KCNA4, RRAGA, RAB5A, H4C5, FAAH, CYP7A1, H4C15, RHOBTB1, GTF2IRD1, H4C11, ADCY1, KLF15, EXTL1, PPP4R3A, KCNA1, TMEM132D, PER1, PLIN4, TNFSF10, KCNA6, KCNA7, MAP3K6, CYC1, H4C16, PIK3CB, IFRD1, PRKAA2, SIRT1, EIF4EBP2, FAM107A, R3HDM2, CREBBP, RRAGB, CCKBR, NTF3, HSD17B2, SP4, SIRT3, SLC13A5, KCNA3, TTLL12, RAB7A, PRDX2, SIRT2, MAST4, RBP7, ULK1, PLA2G12A, DUSP1, PLIN5, HSF2, CPT1A, PIM3, PRDX4, HSD3B1, SCLY, GATA3, COL3A1, ULK2, BMAL1, ELOVL1, HCAR2, MAST2, PIK3CD, LITAF, NTN3, KCNA10, DBP, FOXC1, INSR, FZD1, ZBTB16, SDS, RPL31, CA3, WWP2, FOXD4L1, FAP, PRDX1, IGFBP2, GHR, NFE2, DPP4, PIK3CG, H4C14, KLF9, UCP2, HHAT, FKBP5, CCN2, STAC3, SLC6A6, SP5, MGP, SLC10A2, HDAC1, SLC25A25, CRYM, ETFB, PIK3CA, DLAT, FOXI2, H4C13, RDH16, CYP2E1, DDI2, TMEM218, SP2, CLDN1, DPP9, ACTG1, ATG7, PLCXD3, WWP1, GATA2, SLC37A4, H4C8, WEE1, SPHK2, HACL1, PPAT, ADH5, CYP2F1, SC5D, EIF4EBP1, RAB10, AQP6, PHF19, PRKAA1, FABP5, IRS2, METTL21C, NR1I3, HSPB7, TXN, SLC13A1, ALDH1A1, ENPEP, GCK, NAT8, ZNF354A, ELOVL4, RAB5C, PTPRJ, BECN1, HSPB6, ABCG5, ITCH, KCNA5, C9, MMP15, PDIA3, IFIH1, FOXE1, CHMP6, HKDC1, HK2, NR1D1, CD163, HIPK2, HDAC2, CBR1, HADHA, NFKBIA, SERPINH1, TP53I13, TSC22D3, FOXD2, SCRT1, ACOT4, INSIG1, H4C4, H4C3, FOXD3, PER2, G0S2, H4C12, H4C2, G6PD, H4C6, FOXA2, ERN2, ABLIM3, EHHADH, TSC2, INHBE, DECR2, RHBDD2, COBLL1, SREBF1, ALAS2, MAT2A, EPB41, KLF10, IGF1R, COQ7, SLC25A42, NDUFB5, GPD2
Column: 10238_2025_1993_MOESM2_ESM.xlsx-DRRGs-symbol

Genes (54): SULF1, FABP4, PTGS2, CLCA1, IL6, FN1, RAB31, FAP, MFAP5, TREM1, MMP3, SFRP2, ASPN, FCGR3B, CCL18, HCAR3, SFRP4, NTM, SPOCK1, COL11A1, IL1RN, COL6A2, SOCS3, COL10A1, CHI3L1, TNFAIP6, SLC26A3, FNDC1, KYNU, COL15A1, MMP1, SPP1, GPR15LG, TWIST1, GREM1, FCGR3A, NNMT, PRRX1, THBS2, SRPX, SLC3A1, HOPX, CCN4, COL8A1, LOX, INHBA, BGN, SERPINE1, CTHRC1, POSTN, ADAM12, ADAMTS2, TNC, CXCL8
Column: 10238_2025_1993_MOESM8_ESM.xlsx-PH_result-id

Paper: PMC12712030
